Paper: PMC11875220
Gene lists read by software from the paper's tables and supplementary files (Rummagene). Names were converted to human gene symbols, whatever the organism studied; row order is not kept.

Column: nihms-2052766.nxml--Gene
Genes (17): CDK1, DDX50, DNMT1, FLG, GRHL1, GRHL3, IVL, KLF4, KRT1, KRT10, LCE3D, MAF, MAFB, RPL32, STAU1, TINCR, ZNF750

Column: NIHMS2052766-supplement-5.xlsx-DDX50-Table_S4_RNA_accessibility_changes_under_indicated_conditions_compared_to_BSA_control_Related_to_Figure_6
Genes (60): ACER1, ADAM9, AKR1C3, AQP3, ASAH1, ATP2C2, CASP3, CEBPA, CEBPB, CERS3, CNFN, DLX5, ELOVL4, EPHA2, ERRFI1, FOSL2, FOXC1, GRHL2, GRHL3, IL1A, IL20, JUN, KDF1, KLF4, KRT10, KRT16, KRT17, KRT2, KRT6B, LATS1, LCE1A, LCE1B, LCE1F, LCE2D, LCE3A, MAFB, NCOA3, OVOL1, OVOL2, PIP5K1A, PPARD, PPHLN1, PRDM1, PRKCH, SGPP1, SPINK5, SPRR1A, SPRR2A, SPRR2B, SPRR4, SRSF6, TCHH, TINCR, TMEM79, TP63, TXNIP, UGCG, VDR, ZFP36L1, ZNF750

Column: NIHMS2052766-supplement-5.xlsx-STAU1-chrom
Genes (60): ACER1, ADAM9, AKR1C3, AQP3, ASAH1, ATP2C2, CASP3, CEBPA, CEBPB, CERS3, CNFN, DLX5, ELOVL4, EPHA2, ERRFI1, FOSL2, FOXC1, GRHL2, GRHL3, IFT74, IL1A, JUN, KDF1, KLF4, KRT10, KRT16, KRT17, KRT2, KRT6B, LATS1, LCE1A, LCE1B, LCE1F, LCE2D, LCE3A, MAFB, NCOA3, OVOL1, OVOL2, PIP5K1A, PPARD, PPHLN1, PRDM1, PRKCH, SGPP1, SPINK5, SPRR1A, SPRR2A, SPRR2B, SPRR4, SRSF6, TCHH, TINCR, TMEM79, TP63, TXNIP, UGCG, VDR, ZFP36L1, ZNF750

Column: NIHMS2052766-supplement-5.xlsx-Glc-chrom
Genes (58): ACER1, ADAM9, AKR1C3, AQP3, ASAH1, ATP2C2, CASP3, CEBPA, CEBPB, CERS3, CNFN, DLX5, ELOVL4, EPHA2, ERRFI1, FOSL2, FOXC1, GRHL2, GRHL3, IL1A, JUN, KDF1, KLF4, KRT10, KRT16, KRT17, KRT2, KRT6B, LATS1, LCE1A, LCE1B, LCE1F, LCE2D, MAFB, NCOA3, OVOL1, OVOL2, PIP5K1A, PPARD, PPHLN1, PRDM1, PRKCH, SGPP1, SPINK5, SPRR1A, SPRR2A, SPRR2B, SPRR4, SRSF6, TCHH, TINCR, TMEM79, TP63, TXNIP, UGCG, VDR, ZFP36L1, ZNF750

Column: NIHMS2052766-supplement-5.xlsx-DDX50_STAU1_Glc-chrom
Genes (60): ACER1, ADAM9, AKR1C3, AQP3, ASAH1, ATP2C2, CASP3, CEBPA, CEBPB, CERS3, CNFN, DLX5, ELOVL4, EPHA2, ERRFI1, FOSL2, FOXC1, GRHL2, GRHL3, IFT74, IL1A, IL20, JUN, KDF1, KLF4, KRT10, KRT16, KRT17, KRT2, KRT6B, LCE1A, LCE1B, LCE1F, LCE2D, LCE3A, MAFB, NCOA3, OVOL1, OVOL2, PIP5K1A, PPARD, PPHLN1, PRDM1, PRKCH, SGPP1, SPINK5, SPRR1A, SPRR2A, SPRR2B, SPRR4, SRSF6, TCHH, TINCR, TMEM79, TP63, TXNIP, UGCG, VDR, ZFP36L1, ZNF750
